Gene lists read by software from the paper's tables and supplementary files (Rummagene). Names were converted to human gene symbols, whatever the organism studied; row order is not kept.

Genes (12): TFAP2A KERA ATP1A1 ACTA2 COL1A1 ALCAM LUM CDH2 AQP1 GAPDH PAX6 DCN
Column: 41598_2025_3509_MOESM1_ESM.pdf-4-CGAAGATGGCATTGACAGCG

Paper: PMC12120075
